Paper: PMC5347753
Gene lists read by software from the paper's tables and supplementary files (Rummagene). Names were converted to human gene symbols, whatever the organism studied; row order is not kept.

Column: oncotarget-07-83060-s002.xls-Sheet1-The_potential_target_genes_of_miR-31
Caption: miR-31 by the online miRNA target gene prediction tool (Target Scan and miRBase databases, **Supplementary Table S1**)
Genes (106): WDR5, OAS2, KCTD21, VEZT, JCAD, ARID1A, MAP4K5, TESK2, MYO5A, RAPH1, SLC35A2, CACNG4, SEMA6D, RNF144B, RIMS3, SLC71A1, PIK3C2A, SIRAL2, ELAPOR2, SH2D1A, IL34, SUPT16H, ZNF512, MBOAT2, SEPHS1, TBXA2R, VGLL3, PAX9, TSGA10, EHBP1, SLC6A6, SRC, CLASP2, DUSP7, AHCYL1, TRMT1L, SPECC1, ATP8A1, RAB9B, CHMP7, MTCL2, LRRC31, AKAP7, SSH1, PPP1R9A, TMPRSS11F, GXYLT1, KANSL1L, SATB2, EIF4EBP2, HOMER1, LATS2, UCN2, RSBN1, SYDE2, ADCY6, RNF183, ARHGEF2, TTC23, STX12, HIF1AN, ZFP30, TMX4, PEX5, LBH, TMEM43, WWC2, OSBP2, XPR1, DCBLD2, NR5A2, RGS4, PRKCE, ASAP2, AK4, KANK1, CREG1, RTL9, PTPN14, KHDRBS3, DEPDC4, CEP85L, FGF7, RET, JAZF1, PCDH8, RHOBTB1, NUMB, APBB2, MLXIP, RASA1, TMED10, TRPV6, WNK1, IDE, TMEM145, SLC1A2, TENM4, XKR6, MAP3K14, TNS1, TMEM41A, PC, UBE2K, STARD13, TFRC
